Paper: PMC9889550
Source: Rummagene, which extracts columns of genes from supplementary tables. Genes are given as human symbols even where the study used another organism, and not in the table's order.

Column: fendo-14-1118925.nxml--Genes
Caption: the manufacturer's instructions. The sequences of primers used in this study are listed in **Table 1**  Primers for RT-PCRACC1FASSREBP1cCPT1AMCP-1ICAM-1COL1A1FNTGFβ1FGF2136B4
Genes (7): FAS ICAM1 COL1A1 FN1 CCL2 CPT1A FGF21
